Paper: PMC12025646
Source: Rummagene, which extracts columns of genes from supplementary tables. Genes are given as human symbols even where the study used another organism, and not in the table's order.

Column: cimb-47-00236.nxml-Table_2-Unnamed_0; cimb-47-00236.nxml-Table_3-Unnamed_0
Genes (6): HES1, INS, KRT19, NANOG, PODXL, POU5F1
